Paper: PMC12224462
Gene lists read by software from the paper's tables and supplementary files (Rummagene). Names were converted to human gene symbols, whatever the organism studied; row order is not kept.

Column: 40164_2025_680_MOESM2_ESM.docx-5-proteinID
Genes (44): BDNF, CCL1, CCL13, CCL17, CCL2, CCL5, CCL7, CCL8, CSF1, CSF3, CXCL10, CXCL13, CXCL5, CXCL9, EGF, FGF4, FGF6, FGF7, FGF9, GDNF, HGF, IGF1, IGFBP1, IGFBP3, IGFBP4, IL10, IL13, IL15, IL2, IL3, IL4, IL5, IL6, IL7, KITLG, LIF, MIF, NTF3, NTF4, PIGF, TIMP1, TNF, TNFSF14, VEGFA
